Gene lists read by software from the paper's tables and supplementary files (Rummagene). Names were converted to human gene symbols, whatever the organism studied; row order is not kept.

Genes (1426): DDX6, GAD1, INS, STAR, CYP2D6, PECAM1, PHRF1, ENTPD1, LEPR, TREH, COL17A1, EPSTI1, LAT, CHRM3, HLA-G, SLAMF1, TADA3, IL21, C1QA, CISH, MAPT, AP4B1, TLR4, HDAC9, L1CAM, CXCR4, CAST, IL34, SLC39A7, MAPK8, ACADVL, EIF2B4, CXCL12, HLA-DQA2, NCF1, CYP2C9, IKZF1, GABBR1, HAVCR2, TLR9, SERPINA1, FOXF1, FBN1, PTH, RUNX1, GATA1, PRKACA, CTSA, HSP90AB1, ADRB2, PROCR, ALB, TP63, PCSK9, DUSP22, C4B, MICU1, TPO, RERE, KLF16, RELA, MASP2, GRB10, KITLG, IGHMBP2, APCS, GUSB, GLS, RETN, ITPR1, XRCC6, SV2B, ZNF620, TRPC6, CD247, PSORS1C1, CXCL10, ATL1, IL6, EXO1, NFKB1, MKI67, ACP5, MTHFD1L, EFEMP2, MSN, ISG15, LAMC2, KLHDC7B, SP100, CYCS, CCL4, IFNG, DLGAP1, TNFRSF13B, CCR1, FCGR2B, HSP90AA1, CSF3, CST3, HLA-DQB2, ESR2, IL10RA, ANXA5, HOXD13, TRAF6, XRCC1, BANF1, CCR3, LMNB1, PRKCB, NPY, CD69, GTPBP1, ERCC3, RAD51, GSTP1, GAS2L1, EDN1, SYK, TNFRSF11B, ETV6, SMAD3, BCL2L1, CBS, NAGLU, RAB11FIP1, VDR, PEPD, KLF13, ERCC2, SKIC2, TNNT2, NUP107, ITGAX, ITGA2, CFP, MT-CO1, IFNAR1, ACHE, SAT1, IRF7, HLA-DMB, NRIP1, PTTG1, IL7R, KIF5A, SST, ATXN1, MMP9, CD4, BRAF, PKP3, CYBA, CBLB, AR, CLIC1, NLRC4, F9, CX3CR1, MAP3K14, HLA-DRB3, PRF1, HLA-B, PBX1, CGAS, MAPK10, KIT, AGRN, TTR, SLC19A1, SEMA4A, PRKG1, CIITA, TFRC, CTLA4, TBX21, PAPPA, C1QC, MT1HL1, DCTN4, GGT1, RNPC3, ISG20, HSH2D, CD226, FOS, DYNC1H1, SMO, FBN2, PLSCR1, WHR1, IL2RA, FLT1, FASLG, IL12RB2, MASP1, PLP1, TGFBR2, IL4, ACAN, CAMK2G, ITGAL, SIAE, FOXO1, C3, SERPING1, CD163, APAF1, NF1, GFAP, IKZF3, BACH2, SKP1, CXCL11, VWF, TRAF1, LRRC56, THPO, GRB2, HERC5, LGALS8, ATP7B, CYBB, CCL21, TRIM39, CDH2, KIR2DL1, LRP2, CFHR3, SOCS1, CD14, B2M, CTNNB1, DSG1, S100B, PPIA, CHGA, HNF1A, BLK, TCF7, POLR3B, PDCD1LG2, BMP6, PDPN, HDAC6, PADI4, RIPK1, CD79A, IFI35, FLNC, XDH, AKT1, TBXT, NR0B1, CNBP, RNASEH2B, EGF, LIMK1, PIK3CG, PPT2, PON1, RAG2, DPP4, SDC1, FERMT3, ZBP1, ATG7, RSAD2, MAPK14, FCN3, IKBKB, TNFRSF1B, F2R, ANXA2, PRKN, SLAMF6, REL, NOS3, FCGRT, VHL, BRD4, IL5, MBP, EHMT2, TREX1, TGFB3, IL24, TGFB1, PRL, MMP2, SP110, NUP85, HSPA5, IRF4, RNASEH2A, CCL5, CFB, DRD2, ACE2, CDK1, UBE2L3, CXCR3, LYN, TRAF3, SNRPE, SSRP1, LAMP1, IGFBP2, CYP17A1, PTPRC, CCR5, TNFRSF6B, CFHR2, C8G, ATP12A, TAP1, ICOS, CYP27B1, SH2B3, HMOX1, NAT14, BCL2, TAPBP, ZAP70, HSPB1, DSG3, LYST, TH, CREB1, NRP1, HSPA1L, BCL6, NEU1, PRDX5, SCUBE3, RXRA, IL3, USP5, ERBB2, HLA-DOA, F2, NCAM1, SLC15A4, HSPA8, NR5A1, GHR, FCGR2A, ERG, DCLRE1C, TOP1, DPF2, IFNGR1, CSF1R, IFNA1, CR2, IL17F, CDK4, PLXND1, AGTR1, TMEM50B, KIAA0319L, SCN10A, CLEC16A, FGFR1, JAK2, TF, SSB, CYP1A1, COG2, NKX2-1, MFGE8, IL7, NMNAT2, ABCC1, TERT, MS4A1, CSF2, PGF, NBN, VDAC1, SLC22A4, SAMHD1, NOTCH1, CYP2A6, PROS1, NGFR, HLA-DPB1, EIF4H, PSMB9, CFTR, SOD2, ABCB1, BAK1, MC1R, CX3CL1, ADAR, FGF8, CFAP43, KIR2DL3, EVL, PGM3, GAS6, HTR2A, NLGN3, SRF, SMARCA4, CCL2, TNFRSF4, CD2, BAX, PARP9, KIR2DS1, PF4, CXCR2, SPI1, TNFSF12, MAPK3, HAP1, TBL1XR1, TUSC3, DDX60, IFI16, AGTR2, APOA1, ARG1, CCL3, AMH, PIK3C2A, ADRB1, IL36RN, SP1, SLC22A5, ADAM17, AQP4, TNFRSF17, CP, SCO2, XK, DDX39B, FBXO6, NLRP3, CLEC11A, NEB, PDE4A, AHR, IL6R, PRDM1, COL18A1, ERAP1, IKBKE, MBD2, CLEC4D, OPTN, NEXN, C8B, P2RY11, FLNA, CMPK2, ERCC6, PSORS1C2, FOXP3, TNPO3, ACTA2, H3C14, KISS1R, AMPH, AFF1, SLC11A1, DNM1, PPARG, FLT3LG, IL16, MMP1, BCL2L11, CBR4, F3, IFIT3, RRP9, SLC39A8, TACR3, AIM2, DYRK1A, DKC1, NOTCH2, CYP2U1, ZNF423, RC3H1, SAMD9L, TNF, SELP, GAST, GSX2, LTF, TET3, TSPO, TNFSF13B, GRIN2A, TLR3, NOTCH4, TIRAP, C5AR1, LY9, EFNA5, GSR, TGIF1, APOE, GNRH1, FBL, H2AC18, PURA, TLR2, ITGA2B, SLC5A11, NAPA, XRCC5, SHBG, DNMT1, SERPINC1, DCXR, IL18R1, CYP2C19, STUB1, MICA, F8, COL7A1, MTR, P2RY12, IKZF4, SIRT1, PON3, CEBPB, CXCL16, FLNB, TNFSF11, IKBKG, IL6ST, ACVRL1, VCP, LDLR, CD8A, SOCS6, WT1, POLR3A, SPEN, GLDC, SMPD1, TSBP1, FGA, SIGLEC1, CXCL1, PTK2B, SELE, NELFB, IRAK1, ACAP1, NFATC2, LSM2, PDCD1, COL1A1, CHD7, IL2RB, COLEC11, VARS1, VCAM1, FHL1, ICAM1, MYH9, PLA2G2A, FEN1, RAPH1, CRYAA, BTNL2, STING1, PLEC, XRCC4, CD59, PAH, FYN, SYNGAP1, DNMT3B, DEPTOR, ATF6B, CCN2, SMARCB1, MDC1, DHX16, CACTIN, PRTN3, FAM167A, MDM2, LBR, IL15, OGG1, CFH, CD44, IAPP, PTH1R, ERBB4, PTK2, UBA1, CD1D, FSTL1, DKK1, PCNA, LTB, HFE, C4A, EMP3, PSAP, ATP6V0C, IL17B, NOS1, TUBB, GHRL, MYC, ADGRG1, TASL, ZER1, NPPA, C2, FANCE, TLR5, ANG, HSPA1A, NFKB2, FOXO3, IL2RG, AKAP5, TNFSF15, MAP2, VEGFA, RANGAP1, MAGT1, NRAS, IL4R, HSPA1B, IL19, COL11A2, CD55, BMPR2, GNB5, TP53BP1, S100A9, SYP, PIK3CD, NFKBIL1, LARP1, PDYN, LGI4, GLI3, HADHA, CDKN2C, CYP11A1, DRD4, PTGS1, FCGR1A, GATA2, NFE2L2, HSPA4, IL22, IL1A, HTR3A, SLC7A7, N4BP1, ALDOA, IRF5, MECP2, FAS, LTK, C1QB, PTN, IGF1, P2RX7, CD22, CD180, TCF4, NT5E, SLC7A5, PLA2G7, IL17C, SLC17A5, LIG4, HLA-DOB, PSMB8, VAMP2, IL23R, TMEM94, MIF, TRIM68, XIAP, FIP1L1, AKT1S1, CYP2E1, IFITM1, DHCR7, BAG6, ADSL, RECK, TPI1, DGUOK, LAP3, CCR4, MUSK, HLA-DRA, CAMP, LTA, CRKL, GTF2IRD1, PRKCA, RAB11FIP5, ARF1, HSPD1, IFI44, STAT3, SERPINE1, BLTP3A, RPL11, DDX41, BCHE, RAB27A, PTHLH, MYD88, RAF1, FCGR2C, MICB, AKT2, FGF2, TNFRSF11A, NEFL, RASGRP3, EPHB2, HLA-DMA, CAT, G3BP1, GZMB, AGT, POU5F1, CCL17, FTL, OCA2, CYP2B6, NUP133, CCL22, IRAK4, CRP, HMGB1, AMT, DNM1L, RAG1, CASP10, FAM13A, WNT3, TNFSF10, SNRPD3, NGF, TGFB2, CD84, TRB, SPTAN1, IVL, POLB, PDGFRA, HAVCR1, ENO1, INSR, STAT4, MAOA, CCL13, BRD2, C8A, APOH, IL27, EMD, KEAP1, MITF, ASPM, VTN, ITPA, STK11, RYR1, ADA, PRRC2A, BGLAP, HP, CCR7, COMT, SOX11, TRABD, CLU, CAMK4, CDH23, FADD, ST6GAL2, CD27, ABCA4, FUS, BTNL9, ITGB1, CIMAP1B, CYP21A2, SLC29A3, IL1R1, GRN, SNRPN, SNCAIP, C9orf72, IL10, MSH6, TBK1, F2RL1, FCGR3A, TNIP1, OAS3, EP300, PTPN22, PARP1, PTPN6, EEA1, PSME3, NTNG2, ETS1, PTPN2, FCN1, GATA4, TP53, RO60, PLA2G6, FMR1, TEK, IL12B, SRC, COL5A1, FSHR, ATXN2, SAA1, LRRK2, IFNA17, PRKD2, RAC2, ELF1, DMD, ADA2, RFX1, GIMAP5, ZEB1, IFIT1, CREBBP, ADD1, KISS1, GPSM3, ADRB3, CYP3A4, LIME1, DNM2, CREM, CCK, JAZF1, MT-ATP6, GPR158, COL5A2, POMC, HIF1A, JAK1, MOG, USP7, CARD9, MLH1, LGALS3, DDAH2, MSH5, PLCG2, LMAN1, SLC2A4, CCND1, TCOF1, CDH1, NOS2, CHUK, JUN, CRBN, EPO, PRKDC, IFNGR2, ITK, LAMP3, RALGAPA1, ARHGDIA, TNFRSF8, NKX2-5, HLA-DQB1, HTR1A, CDKN1A, GRIA2, NCF4, ELN, DSP, NAT2, DAXX, TLR1, CD37, FBXW7, EZR, DEFB4A, TNFRSF1A, BBS12, HERC6, AXL, FCN2, OAS2, LGALS1, IL13, RAD50, FLI1, BTK, RASGRP1, IFIT5, CFHR1, DGKZ, AURKAIP1, EYS, TG, TRAF2, SNRPD1, TNXB, DRAP1, CSK, RPS10, STXBP2, PGR, MX1, MUC1, RBP4, GPANK1, CDKN2A, MAN2B1, TGFBR1, S100P, TYMP, KRT1, ELANE, SPATS2L, RPA1, STAT6, ERBB3, HNRNPA2B1, CPT2, MPL, RARRES2, ADCY7, SOCS3, KDM4C, CASP3, TNFAIP3, BMP4, PTEN, SYNGR2, PARP3, ALYREF, AQP1, HLA-DPA1, SERPINF2, GAL, FN1, ITGB3, SOCS2, ALCAM, E2F1, U2AF1, DOCK11, SLC1A2, KDR, IL36A, DDC, NOD2, ELL2, LZTR1, PTGS2, HLA-DRB5, GNRHR, NPHS1, PRKAR1A, PGAP1, CDKN1B, CD40, PVALB, GCG, CD19, CLEC4C, CD81, SOX10, HGF, ATP6V1G2, PPBP, LEMD3, SOX2, RARA, PLAT, TRIM21, TYRO3, GJA1, NCF2, CD80, DAG1, USP18, CXCL9, MEFV, IFI27, STAT1, MMP3, DPYSL5, CDK5, NAA10, GABRA1, MPIG6B, CD40LG, PLAUR, SRCAP, PROC, KAT6B, CTSG, FGB, CLEC7A, AIRE, MERTK, EFNA2, G6PD, PTPN11, MBD4, VIP, SUMO1, GPX4, VKORC1, SLC4A5, CDK6, MYH7, KIR3DL1, LAMP2, LIF, HLA-DRB1, NTRK1, NR3C1, FOXJ1, SLC38A5, GSTM1, HLA-DRB4, RYR2, TLR8, ABCC2, ITGAM, ITGB2, PRLR, SLC6A4, HCFC1R1, RPL7, TIA1, RORC, MTRR, JAK3, TNFRSF18, IL3RA, SRSF1, BDNF, UNC13D, NIN, CENPB, TPMT, IL17A, IRGM, TRRAP, IFI6, CDK2, SBNO2, TUG1, F10, CHI3L1, STX11, UBALD2, LRP1, GTF2I, IGF1R, CD70, VIM, HYCC1, MB, MBL2, CYP24A1, C5, CD28, QDPR, CFI, CD72, TLE5, UBC, AGPAT1, DDX60L, CXCL13, NAMPT, NFKBIA, RGS3, GSTT1, RNASEH2C, PARK7, PTX3, GPT, SCT, PDHB, RIGI, HIP1, KMT2D, HNRNPC, TNFRSF13C, CASP1, IRF3, MEN1, UCP2, PINX1, TPP2, TAP2, STIM1, VEGFC, ATG5, CCR2, CNTF, KRAS, RPL5, CYP3A5, PPP2R1A, TLR7, TRPM4, ALAD, CRHR1, CNTNAP2, DNMT3A, AFP, IL21R, GTF2H4, ACP1, GALC, SCN9A, GP1BA, EGR2, SELL, PRKCD, MSX1, EGFR, BMP2, STAT5B, IRF1, AGER, CD86, MT-CYB, STAT5A, ARHGAP22, LY6E, TIMP2, ANGPT1, FCRL3, RPS27A, LSM11, DEF6, CGA, IFNA2, HRAS, PTGDS, PLCG1, AIF1, EIF4G1, TMPO, IFIH1, SULT1A3, DNASE1L3, SLIT2, COQ2, APOL1, F12, RPLP0, ANKS6, ALDH2, POLR1C, SEMA3A, HBB, PALM2AKAP2, MTMR3, ANGPT2, GNAI2, RPS20, ARID5B, GSN, RDX, ANXA6, DST, MAPK1, HLA-DQA1, TTN, FLG, PTGER4, ITGA4, ATRIP, RPS26, TRAF3IP2, TNFSF13, SETX, AHI1, CASR, CD74, EIF2AK3, PNP, GBA1, HLA-F, FCGR3B, PTPRCAP, ENO2, MAP2K2, XRCC3, PFN1, GATA3, LGALS9, CD36, F11, CSNK2A1, KLRK1, F5, EZH2, NKX2-2, TNFRSF10A, CSF1, MAN2A1, HDAC1, CDKN3, BANK1, RXRB, STAT2, CASP8, DNASE1, PXK, C4B_2, CFLAR, SERPINB2, S100A8, ZFP57, SEPSECS, OASL, CD46, PMS2, ANXA1, MME, MTOR, IGF2, NAPB, MAG, THBS1, MTHFR, OPRM1, RNASEL, CTSB, TIMP1, IGH, SEMA7A, CXCR5, TYMS, ALOX5, NOTCH3, ITGB4, HLA-E, ABCC6, IL9, AMPD2, MPO, LGALS3BP, CRH, IDO1, SH2D1A, GDF11, CRB1, RAB5C, PLAU, MAVS, PDHX, SOD1, SOX9, NR1H4, CALB1, SNCA, TNFSF4, KIR2DS2, C1R, TRIM22, TET2, C1S, COPE, OAS1, CASP9, MAF, IL33, AKT3, SNRPB, NPM1, IL18BP, IL1RAPL2, TRADD, CXCL8, CARD11, APOB, DOCK8, SIX3, IFI44L, AHSG, LCK, MLN, VARS2, MEIOC, IL23A, PPARD, IL17RA, SPP1, TRIP11, CD244, PDGFRB, ATP1A1, COMP, NLRP1, CYP1A2, ADIPOQ, SNRNP70, RPS18, CSNK2B, ITPR3, TOR3A, IGFBP3, MT-ND5, GET3, PAK3, IL18, FLT3, CBL, TYK2, PLA2R1, PARP10, HARS1, IL25, NTRK2, IL2, CR1, MRPL38, CCR6, PROP1, PRODH, IL1RN, IL1B, HSD3B2, PHF21B, BPI, NPPB, USH2A, THBD, COG6, UNC93B1, TCF3, ENG, SLAMF7, DBH, KMT2A, TMT1A, EIF2AK2, CD5, PLG, TYR, HPRT1, ICOSLG, ANKS1A, KCNQ1, XAF1, EDN3, CFHR5, HLA-A, AARS1, NR1H3, IL37, PAX5, IL15RA, IFNB1, FH, CALCA, CD24, CYP19A1, ESR1, TYROBP, PPP2CA, IL12A, SFTPD, C3AR1, MAP3K7, FMNL1, IRF8, MT1X, B4GALT3, TPCN1, ADAMTS13, HSPG2, SLC26A4, TSEN54, ADARB1, DNASE2, LCN2, OXT, CD274, TBP, TACR1, ACE, CALR, IL11, CCHCR1, CD38, HINT1, RPLP2, HAMP, DHFR, LEP, DLL1, KCNH2, SHOC2, WDFY4, APLNR, HLA-C, IL12RB1
Column: peerj-13-19536-s002.xlsx-Sheet1-Supplementary_Table_S2_SLE-related_1638_potential_targets_in_3_databases

Genes (28): CCND1, IGF2, ESR2, IL6, CASP8, HIF1A, CASP9, AHR, PLAU, AR, ESR1, COL18A1, CASP3, PPARG, GABRA1, PON1, RELA, CHRM3, ACHE, PTGS1, F7, CYP2C9, FOS, CYCS, TP63, PGR, PRKCA, BCL2
Column: peerj-13-19536-s003.xlsx-Sheet1-Unnamed_1

Paper: PMC12206403
